Gene lists read by software from the paper's tables and supplementary files (Rummagene). Names were converted to human gene symbols, whatever the organism studied; row order is not kept.

Genes (7): STING1, MX1, SOD2, IRF3, GAPDH, SIRT1, IRF7
Column: ijms-26-02345.nxml-Table_3-Primer

Paper: PMC11900160
